Gene lists read by software from the paper's tables and supplementary files (Rummagene). Names were converted to human gene symbols, whatever the organism studied; row order is not kept.

Genes (25): ANK1, EPB42, SPTA1, PDIA2, GPRIN3, FBP2, HBA1, CD1D, APBB3, KRT15, EMB, SLC4A1, BPGM, VWF, NRAP, GMPR, NCAM1, TXNIP, AHSP, ALOX15, YY1, HP, APOC2, NR1I4, MRC1
Column: Table2.xlsx-Proteins-Unnamed_0

Genes (232): GLA, TMTC3, NEB, MCC, FBLN2, NAGA, NIBAN2, PINK1, GPC4, COQ10A, IVNS1ABP, OTULIN, CD2BP2, ASB2, ETFRF1, SEMA3C, ABCB6, PRAF2, ELMO1, WFS1, TBK1, LIMA1, PLPP7, GAPDHS, APAF1, STAT3, SDR39U1, PPP1R12C, RPL22L1, OSBPL6, SPTB, TRIM47, POSTN, SIK3, LRRFIP2, FERMT3, COX7A1, SLC25A15, UTP6, MEAK7, TUBB6, COQ9, NT5M, PPP1R3D, RRM1, LMAN2L, SLC27A4, UBE3C, OPA3, GOLM1, PLIN2, FGGY, DAB2, PPP1R13L, ABCD3, FSD1L, DMTN, FEM1A, GABARAPL2, ALDH18A1, NDRG1, METTL15, AHSP, CAT, NMNAT3, SLC39A14, SCN4B, RHD, SAMHD1, PPIC, LRRC39, GCLC, ARHGAP1, GLB1, SHROOM3, PENK, PPP3CC, NR1I4, EPPK1, DPP7, RBM12, TCAP, S100A11, B4GALT5, HMCN2, FHOD3, UBE2O, NRAP, MAP1B, CLIP1, NDUFAB1, MGST3, SLC2A1, CPEB4, VNN1, SLC39A7, MYOM3, G6PD, IRGQ, XIRP1, NUP43, PDE3A, DHRS11, ANK2, KBTBD12, P4HA1, CYP4B1, HSD17B12, PEX11B, LRWD1, ATP6V0D1, OSGEPL1, NR1I3, XPO7, GPD1, LPCAT1, PLEK, SACS, COX18, TH, MCU, ANK1, NDUFC1, CD163, APOA4, SSU72, TAFAZZIN, MAP3K5, CNOT1, NEU3, ATP8A1, FMNL3, ARF4, ART3, DUSP23, CYBB, SNCA, CFP, UAP1, H3C13, AIF1L, EMB, FASN, PGGT1B, PDIA2, RPTOR, TXNRD3, RAB11FIP5, EPB42, CLEC3B, CD14, GPAT3, SEPTIN4, PCBP3, DNAJC15, COL3A1, COMMD10, ITGA9, HBE1, PSMF1, CD300LG, CSDC2, GTPBP3, AGPAT3, PKLR, PTGR3, EPB41, CYTH1, ITIH1, PHOSPHO1, MLF2, SLC25A35, MON1A, UQCC1, PFKL, BGN, AEBP1, SEC31B, TPPP3, ARMCX3, TRIM5, POGLUT3, MLF1, ATP13A1, MRC1, COQ8A, GBA1, THBS1, TGM2, COL8A1, CEBPZOS, GCLM, NUDT16, STX17, HP, IMPACT, ART1, LMOD3, NECAP2, ENAH, TOMM5, STOM, MCAM, FHL1, STARD5, IREB2, WARS2, GATB, P2RX4, IPO9, BMP2K, DCUN1D1, SQSTM1, CTSA, BPGM, ISG15, CYB5B, PTCD2, METAP1D, ASS1, SLC30A9, NHLRC1, ABCD1, ANP32E, SHISA4, HBB, PF4, TESC, CPQ, MAP2K6, OTUD4, EPM2A
Column: Table7.xlsx-CNH_vs_Normoxia-external_gene_name_x

Paper: PMC12891189
